Paper: PMC12080763
Gene lists read by software from the paper's tables and supplementary files (Rummagene). Names were converted to human gene symbols, whatever the organism studied; row order is not kept.

Column: pone.0323791.s009.xlsx-Fig_5_Individual_body_weight-Unnamed_1; pone.0323791.s009.xlsx-Fig_6_Tibia_growth_plate-Unnamed_1
Genes (5): CLIC1 GPANK1 C6orf47 PRB3 BAG6
